Gene lists read by software from the paper's tables and supplementary files (Rummagene). Names were converted to human gene symbols, whatever the organism studied; row order is not kept.

Genes (10): SUPT3H, PTHLH, CHST11, TP63, FTO, FILIP1, ASTN2, DOT1L, GDF5, COG5
Column: annrheumdis-2012-202562.nxml--Gene
Caption: or knee OA or related traits with a statistical significance level of p<1×10−7 with (**table 1**)  Genetic variants used to generate the genetic risk scoreGDF5COG5*MCFL2PTHLH*SUPT3HTP63FILIP1*GLN3*DOT1LASTN2FTOCHST11

Paper: PMC3786638
